Paper: PMC11717778 (part 2 of 2)
Gene lists read by software from the paper's tables and supplementary files (Rummagene). Names were converted to human gene symbols, whatever the organism studied; row order is not kept.

Column: 12672_2025_1780_MOESM2_ESM.xlsx-Supplementary_Table_4-The_list_of_differentially_Expressed_MMRGs_DEMMRGs_in_the_KIRC
Genes (95): HAO2, COXFA4, OGDHL, PDP2, ABAT, DBT, ALDH4A1, FECH, HMGCS2, SLC25A35, PCCB, SFXN2, IFI27, AMT, MRPS25, CYP27B1, SLC25A5, PDHA1, CAT, OXCT1, SUCLG2, PCCA, AGXT, HIGD1A, ACADSB, ACSM3, SHMT2, SLC25A48, LDHB, LDHD, HIBADH, PPM1K, DCXR, SLC25A30, ALDH6A1, MPC1, SLC25A25, OXNAD1, ACLY, ADHFE1, GLRX5, NDUFS1, UQCRFS1, HADH, ARG2, PDHB, FKBP10, ACSF2, FABP1, NT5DC3, ASPNAT, EFHD1, ACSL6, ACAD8, SUCLG1, FDXR, EPHX2, NNT, BCL2L10, PC, MTFP1, BDH1, AUH, LARS2, BID, BNIP3, L2HGDH, PRODH2, GOT2, APOO, SLC25A33, HOGA1, FDX1, MACROD1, PRELID2, BCKDHB, ACADM, AGMAT, ACAT1, PRDX4, BIK, ACAA1, PDK1, UQCRC1, ACOT11, GPT2, MAOA, CYP24A1, AK3, CKMT2, BCL2A1, SLC25A29, SPHK2, OAT, GLDC

Column: 12672_2025_1780_MOESM2_ESM.xlsx-Supplementary_Table_5-The_result_of_survival_anlysis_of_DEMMRGs_in_the_KIRC_retrieved_from_the_GSCA_database
Genes (52): ACOT11, HMGCS2, PCCB, SUCLG2, MAOA, EFHD1, ACADM, EPHX2, ABAT, LDHD, LARS2, OGDHL, APOO, CAT, SPHK2, HOGA1, OXCT1, ACLY, FECH, PRDX4, BID, MPC1, HADH, ACAT1, ALDH6A1, HAO2, SLC25A30, AGMAT, GLDC, NDUFS1, DBT, FKBP10, NNT, COXFA4, ACAD8, GPT2, PCCA, L2HGDH, BNIP3, SLC25A35, ACADSB, DCXR, BCKDHB, FABP1, ACSM3, AUH, AGXT, SFXN2, AK3, UQCRFS1, MRPS25, MTFP1

Column: 12672_2025_1780_MOESM2_ESM.xlsx-Supplementary_Table_6-The_detailed_information_about_the_SNV_of_the_DEMMRGs_in_the_KIRC
Genes (57): HAO2, PDK1, HADH, OAT, ACLY, PRODH2, HMGCS2, SLC25A5, ALDH6A1, ABAT, AMT, LARS2, ADHFE1, NDUFS1, SPHK2, SUCLG1, ACSM3, ACSF2, APOO, PCCB, MAOA, FECH, PDHA1, ACAT1, GLRX5, BID, DCXR, EPHX2, MPC1, PDHB, BDH1, HOGA1, SLC25A35, PCCA, SFXN2, OXCT1, GPT2, CAT, FABP1, L2HGDH, ACADM, MTFP1, OGDHL, GOT2, GLDC, NT5DC3, SLC25A30, HIBADH, PC, NNT, SUCLG2, FDXR, AGMAT, PPM1K, PRDX4, AGXT, AUH

Column: 12672_2025_1780_MOESM2_ESM.xlsx-Supplementary_Table_7-The_survival_difference_between_mutant_deleterious_and_wide_type_of_DEMMRGS_in_the_KIRC
Genes (6): ACLY, NT5DC3, NDUFS1, ACSM3, NNT, PRODH2

Column: 12672_2025_1780_MOESM2_ESM.xlsx-Supplementary_Table_8-The_summary_of_CNV_of_the_DEMMRGs_in_the_KIRC; 12672_2025_1780_MOESM2_ESM.xlsx-Supplementary_Table_9-The_detailed_information_of_survival_difference_between_CNV_and_wide_type_of_DEMMRGS_in_the_KIRC; 12672_2025_1780_MOESM2_ESM.xlsx-Supplementary_Table_10-The_detailed_information_of_the_correlation_between_expression_pattern_of_the_DEMMRGs_and_immune_infiltration_levels_in_the_KIRC
Genes (78): DCXR, PRODH2, APOO, PCCB, UQCRFS1, BID, BNIP3, COXFA4, HMGCS2, AK3, AGMAT, FECH, PDHB, SUCLG1, MAOA, GLRX5, LDHB, SLC25A35, HOGA1, PCCA, AUH, HADH, MACROD1, SUCLG2, BCKDHB, SLC25A30, ALDH4A1, SPHK2, ACOT11, EPHX2, ABAT, ACADSB, PDK1, PC, EFHD1, HIBADH, FABP1, FDX1, AMT, OXCT1, PPM1K, FDXR, NT5DC3, DBT, ACSF2, L2HGDH, ACLY, ACAA1, NNT, MPC1, SLC25A5, BDH1, PDHA1, ACSM3, NDUFS1, GOT2, SFXN2, LARS2, FKBP10, ACAD8, ACADM, OAT, GPT2, CKMT2, ADHFE1, MTFP1, GLDC, CAT, ACAT1, ALDH6A1, PRDX4, LDHD, HIGD1A, HAO2, UQCRC1, AGXT, MRPS25, OGDHL
